Paper: PMC9751287 (part 1 of 2)
Source: Rummagene, which extracts columns of genes from supplementary tables. Genes are given as human symbols even where the study used another organism, and not in the table's order.

Column: 41467_2022_35378_MOESM5_ESM.xlsx-PanCancer-Driver_gene
Caption: we first applied SLIdR to the DRIVE data in a pan-cancer setting. We identified **1**  Dataset 1
Genes (84): ABCA5, ACVR2A, ANAPC1, ANK2, APC, ASXL1, BCORL1, BRAF, CACNA1D, CDHR2, CDKN2B, CEP250, CFAP54, COL24A1, COL27A1, COL5A1, CPLANE1, CTNNB1, DMD, DMRTA1, DNAH3, DYNC1H1, FHIT, HACD4, HIVEP2, IFNA1, IFNA10, IFNA13, IFNA14, IFNA16, IFNA17, IFNA2, IFNA21, IFNA4, IFNA5, IFNA6, IFNA7, IFNA8, IFNB1, IFNE, IFNW1, IRS2, ITGB4, KAT6B, KDM6A, KEAP1, KIF2B, KRAS, LAMA3, LRP1B, MDGA2, MDN1, MTAP, MTR, MYH9, MYLK, NAV3, NCKAP5, NME8, NOTCH3, PCDH8, PCDHA5, PHLDB1, PIK3CA, PKHD1L1, PLXNA1, PLXNA4, POTEF, PPRC1, PRKDC, PSG9, PTPRN2, PTPRS, RB1, RPL22, SDK1, SEZ6L, SLC8A1, SORBS2, SYNE1, TMEM132C, TP53, TSHZ3, VPS13D

Column: 41467_2022_35378_MOESM5_ESM.xlsx-PanCancer-SL_partner_gene
Caption: we first applied SLIdR to the DRIVE data in a pan-cancer setting. We identified **1**  Dataset 1
Genes (82): AANAT, ACTB, ADSL, AHCTF1, APTX, ATP10D, ATP1A1, ATP6V1B2, BCAM, BCLAF1, BGN, BIRC5, BRAF, C1QTNF1, CCNE1, CCNI, CD38, CDC14A, CDKN1A, CLNS1A, CNST, CTNNB1, CYP2B6, DDX27, DDX3Y, DNA2, E2F3, ESPN, FADD, FAM20B, FEM1B, FRAS1, GABRR3, GPR31, GPT, HTR2C, JAZF1, KRAS, LANCL2, LGSN, LRRC24, MAT2A, MBOAT1, MCL1, MLLT11, MMS22L, NFE2L2, OGDH, PAK1, PARD6A, PIK3CA, PLK1, PMP22, PNPLA6, PRMT5, QPCT, RAB5B, RARA, RGS12, RIOK1, RNF20, RPA3, RPL22L1, SF3B4, SKP2, SLIT2, SORD, SPAG16, TP53, TP53BP1, TRPM7, TTC1, TTC27, TTK, TYMP, UBL5, UBQLN2, USP28, WDR70, WEE1, WRN, ZBTB4

Column: 41467_2022_35378_MOESM5_ESM.xlsx-Bone-SL_partner_gene
Caption: we first applied SLIdR to the DRIVE data in a pan-cancer setting. We identified **1**  Dataset 1
Genes (10): ATP11A, CD80, CES3, CHST5, ELAVL3, GPX4, HMGA1, KBTBD13, MCL1, VSNL1

Column: 41467_2022_35378_MOESM5_ESM.xlsx-Breast-Driver_gene
Caption: we first applied SLIdR to the DRIVE data in a pan-cancer setting. We identified **1**  Dataset 1
Genes (8): ARID1A, CDH1, EYS, GATA3, MAP3K1, PIK3CA, PTEN, TP53

Column: 41467_2022_35378_MOESM5_ESM.xlsx-Breast-SL_partner_gene
Caption: we first applied SLIdR to the DRIVE data in a pan-cancer setting. We identified **1**  Dataset 1
Genes (17): ACTB, BCCIP, CARF, CCNF, CLCNKB, ESR1, FOXA1, PALB2, PDHB, PKHD1, RAC1, RBMX, REXO4, RHEB, SLC35B3, UBE2D3, ZNF197

Column: 41467_2022_35378_MOESM5_ESM.xlsx-CNS-Driver_gene
Caption: we first applied SLIdR to the DRIVE data in a pan-cancer setting. We identified **1**  Dataset 1
Genes (6): EGFR, PTEN, RB1, SETD2, TP53, WRN

Column: 41467_2022_35378_MOESM5_ESM.xlsx-CNS-SL_partner_gene
Caption: we first applied SLIdR to the DRIVE data in a pan-cancer setting. We identified **1**  Dataset 1
Genes (29): ADRA2C, BGN, BTBD2, CDK19, DPYD, F2RL2, FOXL2, GAS6, GEM, GLDN, GLYR1, GRIA2, HOXA5, HTR3C, LCN8, LRIG3, MCF2L2, NFIA, NFIL3, NFIX, ONECUT3, OVOL1, PER1, PPP1CB, PPP2R3A, SLC39A4, SOX2, SPHK1, USP1

Column: 41467_2022_35378_MOESM5_ESM.xlsx-Endometrium-Driver_gene
Caption: we first applied SLIdR to the DRIVE data in a pan-cancer setting. We identified **1**  Dataset 1
Genes (20): ARHGAP35, ARID1A, BCOR, CCND1, CTCF, CTNNB1, CTNND1, DNER, EP300, FGFR2, KIF20B, KRAS, MKI67, PIK3CA, POLE, PPP2R1A, TP53, USP28, VPS11, ZFHX3

Column: 41467_2022_35378_MOESM5_ESM.xlsx-Endometrium-SL_partner_gene
Caption: we first applied SLIdR to the DRIVE data in a pan-cancer setting. We identified **1**  Dataset 1
Genes (24): ATN1, ATP1A1, BUD31, CCNE1, CHRM4, EIF3H, ELAVL2, GLI3, GSC, GTF3C3, HNRNPA2B1, KCNH3, MAP4K1, PPEF1, PPIL1, PRKDC, RPL22L1, RRAS, SERPINB6, SNRPF, SRSF2, TAX1BP1, WDR70, WRN

Column: 41467_2022_35378_MOESM5_ESM.xlsx-Blood-SL_partner_gene
Caption: we first applied SLIdR to the DRIVE data in a pan-cancer setting. We identified **1**  Dataset 1
Genes (61): ADK, AFP, AKT1, ATP1A1, AVPR2, BTBD1, CACNB2, CBLN1, CD84, CDK5, CDK6, CDKN1A, CEBPA, CLMP, CNKSR1, CT83, DGKQ, DUSP28, DYRK1A, ECM1, ERG, F2RL3, FAM20B, FBXW11, FLNA, FLT3, GGA2, GNGT2, GOT1, GPR173, GRK7, GRWD1, GSTM4, HES7, HMGB2, IGF2BP3, KCNMB1, KLHL32, LMO2, MAN1B1, MATN3, MED15, MLLT1, NAA11, OR51V1, PDK3, PIM3, PKD1, PRKACG, PRKN, RASAL2, SEZ6, SIGLEC11, SLIT2, SNAP25, SRPX2, ULK2, WDR25, ZBTB24, ZBTB9, ZFYVE1

Column: 41467_2022_35378_MOESM5_ESM.xlsx-Kidney-Driver_gene
Caption: we first applied SLIdR to the DRIVE data in a pan-cancer setting. We identified **1**  Dataset 1
Genes (6): ATM, CUL3, PBRM1, SETD2, TP53, VHL

Column: 41467_2022_35378_MOESM5_ESM.xlsx-Kidney-SL_partner_gene
Caption: we first applied SLIdR to the DRIVE data in a pan-cancer setting. We identified **1**  Dataset 1
Genes (69): ALKBH4, ANKRD6, APRT, ART3, ATOH8, B3GNT7, BMAL1, BRDT, BRIP1, BRWD3, CAPNS1, CBX8, CD300LF, CDC20B, CHRNA3, CYP2B6, DET1, DUOX2, ERI1, ETV5, FOXI2, GMIP, GPR84, GPX4, H1-3, HCRTR1, HDGFL2, HMGN5, HOXB6, HTR3E, IKZF2, IL1RAPL2, KCNJ3, KCTD20, KPNA6, LDLR, LIPH, LMBR1, LY9, MCMBP, MCOLN2, MRE11, MSH6, MYO9A, NAA40, NDOR1, NPAS2, NSF, POMK, PTPN21, RAB11A, RAB14, RABEPK, RALGAPA1, RERGL, RSF1, RXRG, SEMA4G, SIK2, SLAMF1, SRSF12, SYTL4, TBC1D9, TDG, TMEM63B, TMPRSS2, UBN1, VSTM4, YWHAE

Column: 41467_2022_35378_MOESM5_ESM.xlsx-LargeIntestine-Driver_gene
Caption: we first applied SLIdR to the DRIVE data in a pan-cancer setting. We identified **1**  Dataset 1
Genes (145): A2M, ABCB4, ACVR2A, ADGRF4, AHCTF1, ALDH1A3, ALDH2, AMOT, ANKRD30A, APBB1IP, APC, ARFGEF1, ARID1A, ARNT2, ASPM, ASXL1, ATAD2B, ATM, AXIN2, B2M, B4GALNT4, BACE2, BAG5, BCL9, BCL9L, BCOR, BCORL1, BMPR2, BRAF, BRSK1, CDC7, CDK12, CLSPN, CNTFR, COL3A1, CPS1, CREBBP, CSMD3, CTNNB1, CYLC1, DBN1, DDX43, DNAAF11, DNAH8, DST, EAPP, ECM2, EFHC1, EP300, ERBB3, ERBB4, ETV1, EYS, F8, FBXO34, FGFR1, FGFR3, FKBP9, FRY, G3BP2, GAB1, GLI1, GNAS, GNPAT, GRINA, HMCN1, HPS3, HYDIN, IDH1, IFIT2, IL1RAPL1, INSRR, ITGB8, KATNIP, KCNG4, KCNH7, KIAA0319L, KIF21B, LAMC1, LARP4B, LATS1, MACF1, MAP3K12, MAP3K4, MAP4K4, MAPK9, MDN1, MKI67, MSH6, MTTP, MYEOV, MYL1, N4BP2, NAA25, NBEA, NCAPD2, NF1, NOL9, NOX5, NUP160, OR11H12, OR6C1, OSBPL11, PARP1, PCBP1, PCDH12, PER3, PIK3CA, PKD2L1, PLAGL2, PLCB2, PLEKHB2, POLQ, PON3, PRKD1, PRKDC, RAD51AP2, RAE1, RARS2, RASA2, RBBP7, SBNO1, SEC31A, SLC24A2, SNRNP200, SVIL, SYNE1, TAF7L, TAS2R1, TCF7L2, TFE3, TNFRSF9, TP53, UBQLN2, UGT1A7, USP26, VASH1, VAV3, VPS13B, WNK4, XYLT2, YLPM1, ZKSCAN2, ZNF583, ZNF711

Column: 41467_2022_35378_MOESM5_ESM.xlsx-LargeIntestine-SL_partner_gene
Caption: we first applied SLIdR to the DRIVE data in a pan-cancer setting. We identified **1**  Dataset 1
Genes (73): AANAT, APC, ATN1, BCLAF1, BUD31, C1QC, CCNI, CCNK, CD46, CDC37, CDH1, CDX2, CEBPZ, CNST, COP1, COPS3, COPS8, CYP2E1, DDX27, DLST, DNA2, EEF1G, EIF3H, FAM20B, FGR, GATA6, GEMIN5, GRB7, GREB1, GRID2, GRWD1, HNRNPA2B1, HRH3, HSD17B10, HTATSF1, IDH1, KCNN2, KEAP1, LONP1, LRRC4B, MCL1, MDM2, MDM4, MTHFD1, NECTIN1, NOP53, NXT1, OGDH, PLK4, PNPLA6, PNPT1, PRPF4, PTGER3, RAX, RBBP4, RBM28, RFC4, RNPC3, RPA3, RPL22L1, SCAP, SCD, SDCBP, SKIC3, SORD, TTK, TYMP, UBE2D3, USP7, VRK3, WNK1, XRCC5, ZRSR2

Column: 41467_2022_35378_MOESM5_ESM.xlsx-Liver-Driver_gene
Caption: we first applied SLIdR to the DRIVE data in a pan-cancer setting. We identified **1**  Dataset 1
Genes (5): ALMS1, ARID1A, ARID2, AXIN1, TP53

Column: 41467_2022_35378_MOESM5_ESM.xlsx-Liver-SL_partner_gene
Caption: we first applied SLIdR to the DRIVE data in a pan-cancer setting. We identified **1**  Dataset 1
Genes (10): CEACAM1, FERMT2, GPX4, NAA50, PATZ1, PHF19, TEAD1, TP53, URI1, WDR41

Column: 41467_2022_35378_MOESM5_ESM.xlsx-Lung-Driver_gene
Caption: we first applied SLIdR to the DRIVE data in a pan-cancer setting. We identified **1**  Dataset 1
Genes (11): ARID1A, ASB5, CYP11B1, DNMT3A, EP300, KEAP1, KRAS, PHKA1, SMARCA4, TP53, ZNF608

Column: 41467_2022_35378_MOESM5_ESM.xlsx-Lung-SL_partner_gene
Caption: we first applied SLIdR to the DRIVE data in a pan-cancer setting. We identified **1**  Dataset 1
Genes (20): AHCTF1, ATP1A1, CAMK2A, CASP8AP2, CD38, CDK11B, CENPW, CTR9, DCAF1, GTPBP6, KIF18A, KRAS, MAT2A, MED8, NAA50, NFE2L2, PHIP, SMARCA2, TTK, ZRSR2

Column: 41467_2022_35378_MOESM5_ESM.xlsx-Oesophagus-Driver_gene
Caption: we first applied SLIdR to the DRIVE data in a pan-cancer setting. We identified **1**  Dataset 1
Genes (5): CORO7, DNAH10, NFE2L2, NOTCH1, SMAD4

Column: 41467_2022_35378_MOESM5_ESM.xlsx-Oesophagus-SL_partner_gene
Caption: we first applied SLIdR to the DRIVE data in a pan-cancer setting. We identified **1**  Dataset 1
Genes (16): BGN, CD38, CDK11B, CENPW, COPS8, ERCC2, FLRT2, GABRR3, GNL2, HTATSF1, LGALS16, MLF2, NFE2L2, PRMT9, SIK1, UBE2I

Column: 41467_2022_35378_MOESM5_ESM.xlsx-Ovary-SL_partner_gene
Caption: we first applied SLIdR to the DRIVE data in a pan-cancer setting. We identified **1**  Dataset 1
Genes (7): ALDOA, BUD31, GNL3L, MCM7, PGK1, PRKAR1A, ZRSR2

Column: 41467_2022_35378_MOESM5_ESM.xlsx-Pancreas-Driver_gene
Caption: we first applied SLIdR to the DRIVE data in a pan-cancer setting. We identified **1**  Dataset 1
Genes (14): CD93, COPA, DNAH5, EIF3C, KIF3C, LAMA1, N4BP2, NBPF10, NECTIN1, SYCP2, TEP1, TP53, WHR1, ZC3H13

Column: 41467_2022_35378_MOESM5_ESM.xlsx-Pancreas-SL_partner_gene
Caption: we first applied SLIdR to the DRIVE data in a pan-cancer setting. We identified **1**  Dataset 1
Genes (25): AHCTF1, ALDH18A1, ARF4, ASNS, BET1, BMPER, CCNA2, CENPW, CHEK1, CLP1, DDX4, DHX15, DLST, GNL3L, LANCL2, MED6, MTOR, PPP1R16A, PWP2, RRAS, RRM2, RTN4RL2, SCD, TAF3, TRPC4

Column: 41467_2022_35378_MOESM5_ESM.xlsx-Skin-Driver_gene
Caption: we first applied SLIdR to the DRIVE data in a pan-cancer setting. We identified **1**  Dataset 1
Genes (5): BRAF, CDK4, KEL, NRAS, TP53

Column: 41467_2022_35378_MOESM5_ESM.xlsx-Skin-SL_partner_gene
Caption: we first applied SLIdR to the DRIVE data in a pan-cancer setting. We identified **1**  Dataset 1
Genes (206): ABCD4, ADCY3, AJAP1, AKT3, ANKRD36, ANXA4, APRT, ARHGAP22, ARHGAP26, ARID1A, ARL9, ASB12, ASCL4, ATF1, ATF6, ATP1A3, ATP7A, BACH2, BAG3, BARX2, BCHE, BMX, BOLL, BRMS1, BTN2A1, C4BPA, CABP1, CAMKK2, CBX3, CCNG1, CCRL2, CD80, CDK4, CDK5, CDKL1, CHRM1, CNBD2, COBLL1, COL13A1, COL8A2, CR1L, CXCL12, DAW1, DDI2, DICER1, DLC1, DNASE1, DRC11, DUSP10, DUSP4, EAF2, ESPN, ETV6, FAM20B, FANCE, FAT3, FLCN, FOXP2, FOXP3, FOXR1, FRMD5, FXR2, GABARAP, GHSR, GJA10, GPSM1, GRM7, GRPR, GTF3C4, HAT1, HBP1, HOXA1, HPSE, HTR3B, IGSF21, IGSF3, IKZF2, IL6, IL6R, INO80D, INTS12, ITGA10, ITGA6, ITGB4, ITIH1, ITIH2, KCNE3, KCNH4, KCTD1, KDR, KEAP1, KIT, KLHL7, KPNA6, LCN6, LCN9, LCNL1, LDLR, LGALS1, LLGL1, LPP, LRRC3, LRRD1, LRRN2, LRRTM3, MAPK1, MBD4, MDM2, MED13L, MED26, MGP, MSI2, MYSM1, MYT1L, NAV2, NFE2L1, NME7, NRAS, NRK, NSF, NUDT17, OLIG3, ORC5, OXTR, P2RY8, PAGE4, PAK6, PAN3, PAPPA2, PDE9A, PEA15, PHKG1, PHOX2A, PLEKHA4, PLXND1, PMP22, PPP2R2A, PRDM15, PRKAR2A, PRKG2, PROX1, PRR5, PSCA, PTAR1, PTK2, PTPA, RAB3A, RAB3D, RAG2, RASGRP2, RASL11A, RAVER2, RBBP8, RDH10, RDH12, RNF19A, SATB1, SATL1, SDHAF2, SETD4, SFR1, SLAMF1, SLAMF6, SLC12A7, SLC25A13, SLC44A4, SLC46A1, SLC46A3, SLC8B1, SMARCA1, SMARCE1, SP4, SPEN, SRSF12, STAT6, STK39, SULT2B1, TAAR2, TAF3, TAF5, TBC1D2B, TBC1D9, TINF2, TLK2, TMEM141, TNFRSF25, TNS1, TOP2B, TTC28, TWF1, UBA5, UBN1, UGT8, UHMK1, UNC5CL, UPK1A, VSIG8, WDFY3, WNT5A, WT1, XRCC3, ZBTB39, ZBTB9, ZCWPW1, ZNF165, ZNF189

Column: 41467_2022_35378_MOESM5_ESM.xlsx-Stomach-Driver_gene
Caption: we first applied SLIdR to the DRIVE data in a pan-cancer setting. We identified **1**  Dataset 1
Genes (33): APC, ARID1A, ARID4A, ATXN2L, AXIN1, CD93, CDH1, CFAP65, CNOT12, CPLANE1, CR2, CRYGA, CTNNB1, CUBN, DDX60, EXPH5, FBXO34, FLNB, GCC2, IRS1, LRP12, MAP2K7, MEGF8, MTMR9, NLK, NPHP1, PSD, RHOA, SLC6A11, TAS2R10, ZBTB7C, ZMYND8, ZNF48

Column: 41467_2022_35378_MOESM5_ESM.xlsx-Stomach-SL_partner_gene
Caption: we first applied SLIdR to the DRIVE data in a pan-cancer setting. We identified **1**  Dataset 1
Genes (14): ADSL, AHCTF1, BCAM, BIRC5, CTNNB1, LARP7, OLIG3, POLD1, PRPF4, RPA3, TTK, UBE2D3, WDR70, WRN

Column: 41467_2022_35378_MOESM6_ESM.xlsx-Pan-cancer-Literature_evidence_for_established_and_potential_SL_pairs_predicted_by_SLIdR_in_pan-cancer_analyses
Caption: Top predictions of SLIdR included PRMT5, MAT**2**  Dataset 2
Genes (10): ACVR2A, APC, BRAF, KEAP1, KRAS, MTAP, PIK3CA, RB1, RPL22, TP53

Column: 41467_2022_35378_MOESM6_ESM.xlsx-Pan-cancer-Unnamed_1
Caption: Top predictions of SLIdR included PRMT5, MAT**2**  Dataset 2
Genes (18): BCAM, BIRC5, CTNNB1, CYP2B6, DDX3Y, E2F3, MAT2A, NFE2L2, PAK1, PNPLA6, PRMT5, RIOK1, RPL22L1, SKP2, TP53BP1, TRPM7, USP28, WRN

Column: 41467_2022_35378_MOESM6_ESM.xlsx-Cancer_type-specific-Literature_evidence_for_established_and_potential_SL_pairs_predicted_by_SLIdR_in_cancer_type-specific_analyses
Caption: Top predictions of SLIdR included PRMT5, MAT**2**  Dataset 2
Genes (16): ALDH1A3, APC, BRAF, CDH1, EIF3C, FGFR2, GATA3, IRS1, MKI67, PIK3CA, RB1, RUNX1, TCF7L2, TEP1, TP53, VHL

Column: 41467_2022_35378_MOESM6_ESM.xlsx-Cancer_type-specific-Unnamed_1
Caption: Top predictions of SLIdR included PRMT5, MAT**2**  Dataset 2
Genes (53): AHCTF1, AKT1, AKT3, ARHGAP22, ATF1, ATP7A, BCLAF1, BIRC5, BMPER, CCNE1, CCNI, CDC20B, CDKL1, CTNNB1, CXCL12, DUSP28, DUSP4, DYRK1A, ESR1, FLT3, GATA6, GLI3, GNL3L, GRB7, GRWD1, HMGA1, HMGB2, HOXA1, HOXA5, KIT, LDLR, LMO2, MAPK1, MCL1, MTHFD1, MTOR, MYSM1, NFE2L2, PAK6, PEA15, PPP1R16A, PWP2, RAB14, RAC1, RRM2, SATB1, SDCBP, SLC12A7, SRPX2, TRPC4, TTK, WNK1, WNT5A

Column: 41467_2022_35378_MOESM7_ESM.xlsx-PanCancer-Driver_gene
Caption: pairs on the primary PRISM repurposing dataset, a large-scale drug-response profile from the DepMap consortium**3**  Dataset 3
Genes (11): BRAF, CDHR2, KEAP1, KRAS, MTR, NOTCH3, PIK3CA, POTEF, PRKDC, TP53, VPS13D

Column: 41467_2022_35378_MOESM7_ESM.xlsx-PanCancer-SL_partner_gene
Caption: pairs on the primary PRISM repurposing dataset, a large-scale drug-response profile from the DepMap consortium**3**  Dataset 3
Genes (11): ATP1A1, BIRC5, CYP2B6, GABRR3, HTR2C, MCL1, NFE2L2, OGDH, PLK1, SORD, WEE1

Column: 41467_2022_35378_MOESM7_ESM.xlsx-LargeIntestine-Driver_gene
Caption: pairs on the primary PRISM repurposing dataset, a large-scale drug-response profile from the DepMap consortium**3**  Dataset 3
Genes (12): AMOT, IL1RAPL1, KATNIP, LARP4B, MSH6, NOX5, OR6C1, PCBP1, PIK3CA, VPS13B, XYLT2, ZNF711

Column: 41467_2022_35378_MOESM7_ESM.xlsx-LargeIntestine-SL_partner_gene
Caption: pairs on the primary PRISM repurposing dataset, a large-scale drug-response profile from the DepMap consortium**3**  Dataset 3
Genes (7): FGR, GRID2, MCL1, MDM2, OGDH, PTGER3, USP7

Column: 41467_2022_35378_MOESM7_ESM.xlsx-Pancreas-SL_partner_gene
Caption: pairs on the primary PRISM repurposing dataset, a large-scale drug-response profile from the DepMap consortium**3**  Dataset 3
Genes (5): ALDH18A1, ASNS, CHEK1, MTOR, SCD

Column: 41467_2022_35378_MOESM7_ESM.xlsx-Skin-SL_partner_gene
Caption: pairs on the primary PRISM repurposing dataset, a large-scale drug-response profile from the DepMap consortium**3**  Dataset 3
Genes (13): AKT3, BCHE, CDK5, CHRM1, GHSR, GJA10, HTR3B, KDR, KIT, LDLR, MAPK1, MDM2, SULT2B1

Column: 41467_2022_35378_MOESM7_ESM.xlsx-Stomach-Driver_gene
Caption: pairs on the primary PRISM repurposing dataset, a large-scale drug-response profile from the DepMap consortium**3**  Dataset 3
Genes (9): ARID4A, CDH1, CPLANE1, CRYGA, IRS1, LRP12, RHOA, ZBTB7C, ZNF48

Column: 41467_2022_35378_MOESM9_ESM.xlsx-PanCancer-Driver_gene
Caption: We applied SLIdR to CRISPR data from the DepMap consortium (Project Achilles)**5**  Dataset 5
Genes (97): ABCA5, ACVR2A, ADGRL4, AKR1B15, ANAPC1, APC, APOB, ARFGEF3, ARHGAP5, ASXL1, BCR, BRAF, BRD4, CACNA1D, CAMTA1, CDHR2, CDKN2A, CDKN2B, CEP250, CFAP54, COL12A1, COL24A1, COL7A1, CPAMD8, CPLANE1, CTNNB1, DISP1, DMBT1, DMD, DMRTA1, FCRL3, FHIT, GLIS3, HACD4, HIVEP2, IFNA1, IFNA10, IFNA13, IFNA14, IFNA16, IFNA17, IFNA2, IFNA21, IFNA4, IFNA5, IFNA6, IFNA7, IFNA8, IFNB1, IFNE, IFNW1, IRS2, IRS4, ITGAM, ITGB4, KALRN, KAT6B, KEAP1, KIAA0586, KRAS, MDC1, MTAP, MTR, MYH9, MYO5A, NAV3, NEB, NOS1, OPLAH, PHLDB1, PIK3CA, PLXNA4, POTEF, POU6F2, PPRC1, PRDM9, PTEN, PTPRN2, PTPRS, PXDN, RB1, RELN, RIMS2, RP1, RPL22, SCN2A, SCN7A, SDK1, SLC8A1, SLCO1B3, SMAD4, SYNE1, TMEM132C, TNRC6A, TP53, UTY, VPS13D

Column: 41467_2022_35378_MOESM9_ESM.xlsx-PanCancer-SL_partner_gene
Caption: We applied SLIdR to CRISPR data from the DepMap consortium (Project Achilles)**5**  Dataset 5
Genes (75): AANAT, ACTB, ADSL, AHCTF1, ATP1A1, BCAM, BCLAF1, BGN, BRAF, CCNE1, CCNI, CD38, CDC14A, CDKN1A, CDKN2A, CDKN2B, CFLAR, CLNS1A, CTNNB1, CYC1, E2F3, ESPN, FADD, FAM20B, GPR31, IDH3A, ITGAV, KLF5, KRAS, LRPPRC, MAT2A, MBOAT1, MCL1, MDM2, NARS2, NDUFC2, NFE2L2, NUMA1, NXT1, OGDH, PAK1, PIK3CA, PLK1, PRMT5, PTK2, QPCT, RAB5B, RAB6A, RGS12, RIOK1, RPA3, RPL22L1, SCAP, SCD, SF3B4, SKP2, SREBF1, TAPT1, TFAM, TP53, TP53BP1, TRNAU1AP, TRPM7, TSC2, TTC1, TTK, TYMP, UBL5, UBQLN2, USP28, WDR70, WEE1, WNK1, WRN, ZWINT

Column: 41467_2022_35378_MOESM9_ESM.xlsx-PanCancer-alias_partner_gene
Caption: We applied SLIdR to CRISPR data from the DepMap consortium (Project Achilles)**5**  Dataset 5
Genes (77): AANAT, ACTB, ADSL, AHCTF1, ATP1A1, BCAM, BCLAF1, BGN, BRAF, CCNE1, CCNI, CD38, CDC14A, CDKN1A, CDKN2A, CDKN2B, CFLAR, CLNS1A, CTNNB1, CYC1, DDX39B, E2F3, ESPN, FADD, FAM20B, GPR31, IDH3A, ITGAV, KLF5, KRAS, LRPPRC, MAT2A, MBOAT1, MCL1, MDM2, NARS2, NDUFC2, NEDD8, NFE2L2, NUMA1, NXT1, OGDH, PAK1, PIK3CA, PLK1, PRMT5, PTK2, QPCT, RAB5B, RAB6A, RGS12, RIOK1, RPA3, RPL22L1, SCAP, SCD, SF3B4, SKP2, SREBF1, TAPT1, TFAM, TP53, TP53BP1, TRNAU1AP, TRPM7, TSC2, TTC1, TTK, TYMP, UBL5, UBQLN2, USP28, WDR70, WEE1, WNK1, WRN, ZWINT

Column: 41467_2022_35378_MOESM9_ESM.xlsx-Bone-SL_partner_gene; 41467_2022_35378_MOESM9_ESM.xlsx-Bone-alias_partner_gene
Caption: We applied SLIdR to CRISPR data from the DepMap consortium (Project Achilles)**5**  Dataset 5
Genes (9): CHST5, CLMP, ELAVL3, ETV6, GPX4, HMGA1, IRS2, LIG1, MCL1

Column: 41467_2022_35378_MOESM9_ESM.xlsx-Breast-Driver_gene
Caption: We applied SLIdR to CRISPR data from the DepMap consortium (Project Achilles)**5**  Dataset 5
Genes (11): ARID1A, CDH1, EYS, GATA3, KRAS, MAP3K1, NF1, PIK3CA, PTEN, SF3B1, TP53

Column: 41467_2022_35378_MOESM9_ESM.xlsx-Breast-SL_partner_gene; 41467_2022_35378_MOESM9_ESM.xlsx-Breast-alias_partner_gene
Caption: We applied SLIdR to CRISPR data from the DepMap consortium (Project Achilles)**5**  Dataset 5
Genes (32): ACTB, ATF4, ATIC, BCCIP, CCNF, CDK4, DDX5, ESR1, FERMT2, FOXA1, GATA3, GTF3A, IDH3A, KEAP1, MDM2, MDM4, MIXL1, NF2, PALB2, PDHB, PKHD1, RAB35, RAC1, REXO4, RHEB, SDHA, SDHB, SLC7A1, SRSF11, TFAP2C, UBE2D3, USP7

Column: 41467_2022_35378_MOESM9_ESM.xlsx-CNS-Driver_gene
Caption: We applied SLIdR to CRISPR data from the DepMap consortium (Project Achilles)**5**  Dataset 5
Genes (5): BCOR, IRS4, PTEN, SETD2, TNRC18

Column: 41467_2022_35378_MOESM9_ESM.xlsx-CNS-SL_partner_gene; 41467_2022_35378_MOESM9_ESM.xlsx-CNS-alias_partner_gene
Caption: We applied SLIdR to CRISPR data from the DepMap consortium (Project Achilles)**5**  Dataset 5
Genes (12): CBX5, DPYD, GAB1, KIF18B, RAG2, RDX, SOX2, SPHK1, TEAD1, TSPAN4, VRK1, ZMYND8

Column: 41467_2022_35378_MOESM9_ESM.xlsx-Endometrium-Driver_gene
Caption: We applied SLIdR to CRISPR data from the DepMap consortium (Project Achilles)**5**  Dataset 5
Genes (26): ARHGAP35, ARID1A, ATM, BCOR, CCND1, CTCF, CTNNB1, CTNND1, CUX1, DNER, EP300, FAT1, FGFR2, KRAS, MKI67, MSH6, PIK3CA, PIK3R1, POLE, PPP2R1A, PTEN, RBBP6, SACS, TP53, ZFHX3, ZNF334

Column: 41467_2022_35378_MOESM9_ESM.xlsx-Endometrium-SL_partner_gene; 41467_2022_35378_MOESM9_ESM.xlsx-Endometrium-alias_partner_gene
Caption: We applied SLIdR to CRISPR data from the DepMap consortium (Project Achilles)**5**  Dataset 5
Genes (31): ARHGEF7, ATP1A1, BUD31, CCNE1, CFLAR, EIF2AK4, EIF3H, ELAVL2, FANCF, FERMT2, GPX4, GTF3C3, HNRNPA2B1, KCNH3, MAP4K1, MDM2, MECOM, PAX8, PPIL1, RFC3, RNPC3, RPL22L1, RRAS, SCAP, SRSF2, TAX1BP1, TRNAU1AP, TSC2, WDR70, WRN, ZFP36L1

Column: 41467_2022_35378_MOESM9_ESM.xlsx-Blood-SL_partner_gene; 41467_2022_35378_MOESM9_ESM.xlsx-Blood-alias_partner_gene
Caption: We applied SLIdR to CRISPR data from the DepMap consortium (Project Achilles)**5**  Dataset 5
Genes (5): ADK, ATP10D, CHRM1, SPI1, WIPI2

Column: 41467_2022_35378_MOESM9_ESM.xlsx-Kidney-Driver_gene
Caption: We applied SLIdR to CRISPR data from the DepMap consortium (Project Achilles)**5**  Dataset 5
Genes (6): ATM, PBRM1, PTEN, SETD2, TP53, VHL

Column: 41467_2022_35378_MOESM9_ESM.xlsx-Kidney-SL_partner_gene; 41467_2022_35378_MOESM9_ESM.xlsx-Kidney-alias_partner_gene
Caption: We applied SLIdR to CRISPR data from the DepMap consortium (Project Achilles)**5**  Dataset 5
Genes (104): ABCC6, AIFM1, ALDH1B1, ALKBH4, ANKIB1, APEX2, APRT, ART3, ATOH8, ATP2B4, B3GNT7, BMAL1, BRIP1, BRMS1L, CAPNS1, CAPZA2, CBLC, CBX8, CD300LF, CDH2, COL4A4, COLQ, COX20, DDHD2, DET1, DNAI7, EPAS1, ERI1, FRMD4B, GBX2, GNB2, GNB5, GPR84, GPX4, H1-3, HCRTR1, HNRNPA2B1, HOXB6, IKZF2, IL1RAPL2, IL2RA, IMPDH1, KCTD10, KCTD20, KCTD8, KIF2C, KPNA6, L3MBTL1, LGR6, LIPH, LMBR1, LRWD1, LY9, MAGEA1, MGP, MNAT1, MSH6, MUC20, MYO9A, NDOR1, NPAS2, NR1D1, NUDT11, OR6S1, PASK, PATZ1, PLXDC1, POLE2, PPP1CB, PRKCI, PTK2, PTPN21, RAB11A, RAB14, RAB1A, RABEPK, RALGAPA1, RGR, RHOG, RHOQ, RSF1, SEMA4G, SIK2, SLC12A7, SLC39A4, SLC51A, SOD1, STK11, SYDE2, TDG, TERF1, TIAL1, TMED10, TNFRSF19, TNFSF10, UBN1, WDR73, WDR91, WNK1, WNT5B, YWHAE, YWHAZ, ZCWPW1, ZNF219

Column: 41467_2022_35378_MOESM9_ESM.xlsx-LargeIntestine-Driver_gene
Caption: We applied SLIdR to CRISPR data from the DepMap consortium (Project Achilles)**5**  Dataset 5
Genes (298): A2M, ABCB4, ACTL6B, ACVR1B, ACVR2A, ADAMTS19, ADCY9, ADGRF4, ADGRV1, ADH1B, AGBL2, AGFG1, AGTPBP1, AHCTF1, AKAP9, ALDH2, ANKRD30A, AP1G2, APC, APOB, ARHGAP5, ARID1A, ARNT2, ASPM, ASXL1, ATAD2B, ATAD5, ATP11B, ATP6V1B1, AXIN2, B4GALNT4, BACE2, BCL9, BCL9L, BCORL1, BMPR2, BRAF, BRCA1, BRD4, BRSK1, C6orf89, CASP8, CCDC18, CCT4, CDC7, CDH10, CDK12, CENPF, CEP290, CHD3, CHEK2, CIC, CLEC4F, COL3A1, CPS1, CREBBP, CSMD3, CTBP2, CTCF, CTNNB1, CYLC1, DBN1, DDB1, DDX59, DENND4A, DEPDC5, DGLUCY, DLL3, DMRTB1, DNAH6, DNAH8, DNAI4, DNAJC16, DOCK1, DOCK10, DOCK5, DORIP1, DRC10, DST, E2F7, ECM2, EFHC2, EGFR, EIF2AK4, EIF4G2, EIF5B, ELFN2, ENPP1, EP300, EP400, EPHB1, ERBB2, ERBB4, ETV1, EYS, F2RL1, F8, FBN2, FBXO34, FBXW7, FGFR1, FGFR3, FHOD3, FIGNL1, FKBP9, FLG2, FRMPD4, FYN, G2E3, G3BP2, GATA3, GLI1, GNAS, GOLGB1, GPATCH8, GRINA, H1-2, HDAC1, HERC5, HGS, HIVEP2, HLA-B, HMCN1, HORMAD1, HPS3, HTR2A, HUWE1, HYDIN, IDH1, IFIT2, IFT57, IL1RAPL1, IL2RG, INSRR, IQGAP2, IQSEC2, JMJD1C, KCNH7, KDM2B, KDM3B, KDM5B, KDM6A, KIAA0319L, KIF16B, KIF21A, KIF21B, KIRREL2, LARP4B, LATS1, LRP6, LUM, MACF1, MAP2, MAP3K4, MAP7D1, MBD6, MDN1, MEN1, MERTK, MGA, MIA3, MKI67, MLH1, MLLT6, MORC2, MSH4, MSH6, MTF1, MYEOV, N4BP2, NAP1L1, NBEA, NCOA6, NCOA7, NEFH, NF1, NF2, NIPBL, NKAPD1, NOD2, NOS3, NOX5, NSUN6, NTAN1, NUDCD1, NUP160, NUP188, OR11H12, OR4D10, OR4N4, OR5K2, OR6C1, OSBPL11, PAK5, PARP1, PAX6, PCDH12, PDP2, PHF1, PHF14, PIK3CA, PLCB2, PLCH2, PLEKHA6, PNPLA5, POLA1, POLM, POLQ, PRDM1, PRKAA2, PRKD1, PRKDC, PRRG1, PSD, PTCH2, PTK2, PTPDC1, PTPN3, RAD51AP2, RAE1, RARS2, RASA2, RASAL2, RBM19, RETREG2, RING1, RNF10, RNF145, RNF20, RNF43, SBNO1, SCN2A, SCN3A, SEC31A, SETD2, SHFL, SIRT4, SLAMF7, SLC25A13, SMAD2, SMAD3, SMAD4, SMARCA4, SMG1, SNRNP200, SOX9, SVIL, SYNCRIP, SYNE1, TAS2R1, TBL1XR1, TCF7L2, TET3, TFE3, TFEC, TGFBR1, TGFBR2, TGIF1, THAP9, TMTC4, TNFRSF9, TNRC6C, TOP2A, TP53, TRIM24, TRIM33, TRPM7, TRRAP, TSHR, UBC, UBQLN2, UGT1A7, USH2A, USP34, USP7, VANGL1, VASH1, VAV3, VPS13B, VPS13C, WNK1, WNT16, XYLT2, YLPM1, ZBTB20, ZFC3H1, ZFP36L2, ZHX1, ZKSCAN2, ZMYM4, ZNF180, ZNF189, ZNF438, ZNF583, ZNF630, ZNF711, ZNF721, ZNF83

Column: 41467_2022_35378_MOESM9_ESM.xlsx-LargeIntestine-SL_partner_gene
Caption: We applied SLIdR to CRISPR data from the DepMap consortium (Project Achilles)**5**  Dataset 5
Genes (87): ACACA, ACIN1, ADSL, AHCTF1, APC, BCLAF1, BIRC5, CCNI, CCNK, CD46, CDC37, CDX1, CDX2, CEBPZ, CIT, CNST, COPS3, COPS8, CSNK1A1, DDX27, DET1, DHX29, DLST, EIF2AK4, EIF3H, FGR, FOSL1, GATA6, GEMIN5, GRB7, GRID2, GRWD1, GSK3B, HNF4A, HRH3, HSD17B10, IDH1, KEAP1, KLF5, LCN12, MAPK15, MCL1, MDM2, MED23, MED7, MTHFD1, MYLIP, NXT1, OGDH, PAF1, PIK3CA, POLG2, PPAT, PRKRA, PRPF4, PSPC1, RAB6A, RFC4, RNPC3, RPA3, RPL22L1, SATB2, SCAP, SCD, SDCBP, SKIC3, SLC2A1, SMAD4, SMAD7, SOX9, SPEG, SREBF1, TCF7L2, TOP2A, TSC2, TTC1, TTC7A, TTK, UBE2D3, UBE2Z, USP7, VRK3, WDR70, WNK1, WRN, XRCC5, ZRSR2

Column: 41467_2022_35378_MOESM9_ESM.xlsx-LargeIntestine-alias_partner_gene
Caption: We applied SLIdR to CRISPR data from the DepMap consortium (Project Achilles)**5**  Dataset 5
Genes (89): ACACA, ACIN1, ADSL, AHCTF1, APC, BCLAF1, BIRC5, CCNI, CCNK, CD46, CDC37, CDX1, CDX2, CEBPZ, CIT, CNST, COPS3, COPS8, CSNK1A1, DDX27, DET1, DHX29, DLST, EIF2AK4, EIF3H, FGR, FOSL1, GATA6, GEMIN5, GRB7, GRID2, GRWD1, GSK3B, HNF4A, HRH3, HSD17B10, IDH1, KEAP1, KLF5, LCN12, MAPK15, MCL1, MDM2, MED23, MED7, MTHFD1, MYLIP, NEDD8, NXT1, OGDH, P2RY11, PAF1, PIK3CA, POLG2, PPAT, PRKRA, PRPF4, PSPC1, RAB6A, RFC4, RNPC3, RPA3, RPL22L1, SATB2, SCAP, SCD, SDCBP, SKIC3, SLC2A1, SMAD4, SMAD7, SOX9, SPEG, SREBF1, TCF7L2, TOP2A, TSC2, TTC1, TTC7A, TTK, UBE2D3, UBE2Z, USP7, VRK3, WDR70, WNK1, WRN, XRCC5, ZRSR2
